Paper: PMC11231333
Gene lists read by software from the paper's tables and supplementary files (Rummagene). Names were converted to human gene symbols, whatever the organism studied; row order is not kept.

Column: 41598_2024_66852_MOESM2_ESM.docx-0-List_of_primers_for_qRT-PCR
Genes (24): PRDM1, DPPA3, CCN1, DAZL, SOX17, ADGRA3, FGF1, PIWIL1, POU5F1, PIWIL2, ACR, ID4, ZBTB16, PIWIL4, GFRA1, TFAP2C, CCN2, DDX4, NANOS3, NANOG, TNP1, MYC, GAPDH, CCND1
